Paper: PMC13548317
Gene lists read by software from the paper's tables and supplementary files (Rummagene). Names were converted to human gene symbols, whatever the organism studied; row order is not kept.

Column: v1.xml-Table_4-Gene_ID
Genes (21): ABCA1, GNB1, CTSD, A2M, HSD17B10, CLU, NTRK2, APOE, PRKCA, PRKCG, CTSC, SERPINA3, NCSTN, APBA1, PSEN1, PRKCZ, MAPT, CASP4, UQCRC2, APP, GNB2
